Gene lists read by software from the paper's tables and supplementary files (Rummagene). Names were converted to human gene symbols, whatever the organism studied; row order is not kept.

Genes (10): HMOX1 TJP1 SOD1 GPX1 SOD2 B2M GAPDH OCLN CLDN1 MUC2
Column: main.nxml-Table_2-Unnamed_0

Paper: PMC12874314
